Paper: PMC3926837 (part 3 of 3)
Gene lists read by software from the paper's tables and supplementary files (Rummagene). Names were converted to human gene symbols, whatever the organism studied; row order is not kept.

Column: oncotarget-04-2419-s003.xlsx-VCaP_10uM-SYMBOL
Caption: with cell cycle and DNA replication were observed in LNCaP and VCaP (Table 1, **Supplemental Table S2**)
Genes (2207): AADAT AASS ABCA5 ABCB11 ABCB6 ABCC10 ABCC4 ABCC6 ABCD1 ABHD14A ABHD17C ABHD3 ABI1 ABLIM1 ABRAXAS1 ABT1 ACAA1 ACADSB ACAP2 ACKR3 ACP3 ACSL4 ACSM3 ACTRT3 ACVR2A ACYP2 ADA ADAM10 ADAM18 ADAM22 ADAM7 ADAMTS1 ADARB1 ADAT2 ADAT3 ADD2 ADGRG1 ADGRL2 ADH1C ADORA1 ADORA2B AEN AFF4 AFG2A AGPS AGTPBP1 AHCYL2 AHI1 AJUBA AK2 AK4 AK7 AKAP12 AKAP7 AKAP9 AKR1D1 AKR7A2 AKR7A3 AKT2 ALDH1A3 ALDH1B1 ALDH3B2 ALG10 ALG10B ALG3 ALG8 ALKBH2 ALKBH8 ALOXE3 ALYREF AMER1 AMIGO2 AMPD2 ANAPC10 ANGPT2 ANKMY2 ANKRD12 ANKRD13B ANKRD16 ANKRD18A ANKRD22 ANKRD26 ANKRD28 ANKRD44 ANKRD46 ANKRD50 ANKRD6 ANKRD9 ANKS6 ANLN ANP32A ANP32B ANP32E ANXA6 ANXA9 AOC2 AP1S1 AP1S2 AP5Z1 APBA1 APBB2 APC2 APOBEC3B APOL2 APP APPBP2 AQP11 AQP3 ARGLU1 ARHGAP12 ARHGAP19 ARHGAP28 ARHGAP29 ARHGAP44 ARHGAP5 ARHGEF10 ARHGEF26 ARHGEF37 ARHGEF39 ARHGEF40 ARID3A ARK2C ARL4C ARL6 ARMCX3 ARPP21 ARRB1 ARRDC2 ARRDC3 ARSA ART4 AS3MT ASB13 ASB2 ASF1B ASIC1 ASMTL ASPH ASPHD1 ASPNAT ASXL1 ATAD2 ATAD2B ATF3 ATG2A ATG2B ATG4B ATG9B ATL3 ATOSA ATP10A ATP2B1 ATP5MC1 ATP6V1C2 ATP8A1 ATRX ATXN1 AURKA AURKAIP1 AURKB B4GALNT1 B4GALT2 BANK1 BARD1 BBIP1 BBLN BBS10 BCAP29 BCAR3 BCHE BCL2 BCL2L14 BCLAF3 BDH1 BDH2 BEND4 BHLHE40 BID BIRC5 BIVM BLM BLNK BMP2K BMP8B BMPR1B BMPR2 BOK BORA BORCS7 BRAF BRCA1 BRCA2 BRD2 BRICD5 BRIP1 BRIX1 BSDC1 BTBD8 BTN3A1 BTN3A2 BTN3A3 BUB1B C11orf52 C11orf65 C12orf60 C18orf54 C1QTNF12 C1RL C1orf159 C1orf53 C2orf72 C2orf76 C3orf70 C4orf33 C4orf46 C5orf34 C8orf58 C9orf152 C9orf40 C9orf72 C9orf85 CA11 CA12 CA13 CA4 CAB39L CABLES1 CACNA2D2 CADM1 CADM2 CADM4 CALB1 CALM1 CALML4 CAMK2D CAMK2N1 CAMKMT CANT1 CAP2 CAPS2 CARD10 CARD8 CASP12 CASP5 CASP6 CASP8AP2 CASP9 CASS4 CASZ1 CBFA2T2 CBLB CBR3 CBX4 CC2D2A CCDC126 CCDC138 CCDC141 CCDC171 CCDC186 CCDC28B CCDC34 CCDC57 CCDC59 CCDC82 CCDC86 CCDC88A CCDC88C CCDC92 CCDC93 CCNA2 CCND1 CCNE2 CCNJ CCSER2 CD209 CD274 CD300LG CD47 CD58 CD59 CD83 CDC14B CDC25A CDC25C CDC45 CDC6 CDCA2 CDCA3 CDCA4 CDCA5 CDCA7 CDCA7L CDCA8 CDK1 CDK13 CDK19 CDK2 CDKAL1 CDKL3 CDKN2B CDKN2C CDS2 CDT1 CEBPA CEBPD CEMIP2 CENPA CENPF CENPH CENPI CENPK CENPL CENPM CENPN CENPQ CENPU CEP126 CEP135 CEP152 CEP41 CEP55 CEP57 CEP57L1 CEP89 CERS4 CFAP119 CFAP251 CFAP263 CFAP300 CFAP91 CFLAR CGREF1 CHAC1 CHAF1A CHCHD4 CHCHD7 CHDH CHEK1 CHEK2 CHM CHPF CHPT1 CHST3 CIAO2A CIDEB CILK1 CIP2A CIRBP CISD3 CITED2 CIZ1 CKAP2L CKS1B CLCN4 CLCN7 CLDN15 CLDN3 CLDN8 CLDND1 CLEC7A CLN3 CLPP CLRN1 CLSPN CLTA CLTRN CLU CLUL1 CLYBL CMBL CMTM7 CNKSR3 CNOT4 CNOT7 CNTD1 CNTLN COA6 COA7 COASY COG6 COL4A3 COMMD4 COMT COMTD1 COPA COQ10B COX17 CP CPEB4 CPM CPPED1 CPXCR1 CR1 CRACD CRACR2B CREB1 CREB3L4 CREBRF CREM CRIM1 CRISPLD1 CSE1L CSGALNACT1 CSKMT CSRNP2 CSRP2 CSTA CTC1 CTNNB1 CTPS2 CTSC CWF19L1 CWF19L2 CXCL16 CXCL6 CXCL8 CYB561 CYB5R4 CYLC2 CYP27B1 CYP2B6 CYP2C9 CYP39A1 CYP3A5 CYTH2 D2HGDH DAAM1 DACT3 DALRD3 DAXX DAZAP1 DAZAP2 DBF4 DCLRE1B DCN DCP2 DCPS DCUN1D5 DDB2 DDC DDIAS DDIT3 DDX11 DDX28 DDX39A DEF6 DEFB132 DENND2B DEPDC1 DFFB DHFR DHRS11 DHRS2 DHRS3 DHX9 DIAPH3 DIDO1 DIO1 DIO3 DIP2A DIPK1B DIRAS2 DIS3L2 DKC1 DLG1 DLL3 DLX1 DMAC2L DMTN DNA2 DNAAF5 DNAH14 DNAH5 DNAI7 DNAJB4 DNAJB6 DNAJC22 DNAJC6 DNAJC9 DNASE2B DNER DNM3 DOCK8 DOK3 DOP1A DOP1B DPAGT1 DPY19L1 DPYD DRAM1 DRC11 DRC8 DRC9 DSC2 DSCC1 DSN1 DTL DTX3L DTYMK DUSP10 DUSP18 DUSP2 DUSP4 DUSP7 DYNC2H1 DYNC2I2 DYNC2LI1 DYRK1B DYRK2 DZIP3 E2F1 E2F2 E2F3 E2F5 E2F7 E2F8 EBP ECE2 ECT2 EEF1AKMT3 EEF2KMT EFCAB11 EFCAB13 EFHC2 EFNA5 EFNB2 EFR3A EFR3B EFS EGF EGLN3 EHHADH EIF1 EIF4A2 EIF4EBP1 EIF4G3 ELAPOR2 ELF1 ELF3 ELF5 ELK1 ELK3 ELOVL2 ELOVL4 ELOVL5 ELOVL6 EME1 EME2 EMP2 ENC1 ENKD1 ENO3 ENPP3 ENPP4 ENPP5 ENSA ENTREP3 EPAS1 EPB41L3 EPB41L5 EPG5 EPHA6 EPHA7 EPHX4 EPN3 EPOP EPSTI1 ERAP1 ERBB3 ERCC6L ERCC8 ERFE ERGIC1 ERGIC2 ERI2 ERICH1 ESCO2 ESPL1 ETFDH ETFRF1 ETV1 EVA1B EVA1C EXO1 EXOC5 EXOC6 EXOC6B EXOSC1 EXOSC10 EXOSC2 EXOSC5 EXOSC8 EXOSC9 EXT2 EZH2 F12 F5 FAAP24 FADS1 FAF1 FAH FAM110A FAM111B FAM13A FAM13B FAM171A1 FAM216A FAM217A FAM241A FAM86B1 FAM89B FANCA FANCB FANCD2 FANCG FANCI FARSA FAS FASTKD4 FASTKD5 FAT4 FAXDC2 FBH1 FBXO11 FBXO16 FBXO3 FBXO34 FBXO38 FBXO4 FBXO5 FBXO6 FCRLB FDFT1 FEN1 FER FERMT1 FERMT2 FEZ1 FGD3 FGD6 FGFR1OP2 FGFR2 FGFR4 FIG4 FIGNL1 FIRRM FKBP11 FLCN FLNC FMN2 FNBP1 FNBP1L FNDC3B FNTB FOXM1 FOXN4 FOXO3 FOXP1 FOXP2 FOXQ1 FRAS1 FRMD4B FRMD5 FRMD6 FRYL FSTL1 FUCA2 FUS FUT3 FXR1 FYN FYRD1 FZD2 FZD3 GAB1 GAL GALC GALNS GALNT10 GALNT11 GALNT7 GAREM1 GART GASK1B GATAD2B GCA GCDH GCNT2 GDPD1 GEMIN4 GFM1 GGT1 GIMAP2 GINS1 GINS2 GINS3 GIT2 GLCCI1 GLCE GLI3 GLIS2 GLS2 GLT8D1 GLYATL1 GNA14 GNAI1 GNAI2 GNAL GNB4 GNG7 GNS GOLGA8B GOLGA8H GOLIM4 GOLM2 GOPC GPANK1 GPATCH2L GPATCH4 GPC6 GPCPD1 GPER1 GPNMB GPR137C GPR155 GPR161 GPR27 GPR37 GPRASP3 GPSM2 GPX8 GRB14 GREB1 GRIK2 GRK5 GRM5 GRN GSAP GSDME GSN GTF2E2 GTF2H1 GTF3A GTF3C6 GTSE1 GULP1 GXYLT1 GXYLT2 H2AC11 H2AC13 H2AC14 H2AC15 H2AC17 H2AC8 H2BC17 H2BC21 H2BC5 H2BC9 H3C1 H3C10 H3C2 H4C11 H4C2 H4C3 H4C4 H4C5 H4C8 HABP4 HASPIN HAUS1 HAUS6 HAUS8 HBEGF HBP1 HCFC2 HDGF HEATR5A HELLS HEMK2 HERC4 HERC5 HERC6 HES4 HEXIM1 HFE HGD HIP1 HIRIP3 HJURP HK2 HLA-DMA HLF HMGCS2 HMMR HNF1B HNRNPA2B1 HNRNPD HOATZ HOMER3 HOXA10 HOXA3 HOXA4 HOXA5 HOXB13 HOXB9 HPCAL4 HS2ST1 HSBP1L1 HSD11B2 HSD17B14 HSD3B7 HSPA12A HSPA14 HTR2C HTRA1 HUS1 HYAL3 HYCC1 ICA1 ICA1L ICAM3 ID1 ID2 ID4 IDS IFI44 IFIH1 IFIT2 IFIT5 IFITM1 IFITM2 IFNGR1 IFRD2 IGF2BP3 IGFBP3 IGSF5 IGSF9 IKBIP IKZF1 IL17C IL17RB IL17RD IL1RAPL1 IL1RN IL6R IL6ST INAVA INCENP ING5 INO80D INPP4A INPP4B INPP5J INTS6 INTS7 IPO11 IPO5 IQGAP1 IQGAP2 IRAK1 IRF7 IRGQ IRS1 IRS2 IRX2 IRX4 ISG15 ISG20 ISOC2 ISX ITFG1 ITFG2 ITPKB ITPR1 ITSN1 IZUMO4 JADE1 JADE2 JAG2 JAK1 JAKMIP1 JDP2 JMJD7 JUN KANK1 KANSL1L KAT2A KAZALD1 KBTBD11 KCND2 KCNG3 KCNJ3 KCNK1 KCNMA1 KCNN2 KCNQ1 KCNQ3 KCNQ5 KCNRG KCNU1 KCTD15 KCTD21 KDELR3 KDM1A KDM6B KDM7A KHDRBS1 KHDRBS3 KHNYN KIAA0319L KIAA0513 KIAA0825 KIDINS220 KIF11 KIF14 KIF15 KIF18B KIF1C KIF20A KIF22 KIF23 KIF2C KIF3A KIF4A KIF5C KIFC2 KISS1R KLF11 KLF12 KLF4 KLF5 KLF6 KLHL1 KLHL21 KLHL23 KLHL24 KLHL28 KLHL41 KLHL6 KLHL8 KLK2 KLK3 KMT2C KMT5A KNTC1 KPNB1 KRABD5 KREMEN2 KRIT1 KTN1 KYNU L3HYPDH LACC1 LACTB LAD1 LAMA1 LAMA3 LARGE2 LARP1B LARP6 LBH LCN12 LCORL LCP1 LDLR LEKR1 LENG9 LEO1 LEPR LGALS14 LHFPL6 LHX2 LIAS LIF LIFR LIN54 LIN7C LIN9 LINGO2 LITAF LMBR1 LMBRD2 LMNB1 LMNB2 LMO2 LMTK3 LNPK LOC389831 LONRF3 LOX LOXL1 LPAR3 LPIN2 LPXN LRCH3 LRIG1 LRP12 LRP3 LRR1 LRRC14 LRRC45 LRRIQ3 LRRN1 LSM11 LSM2 LSM5 LSM6 LSMEM1 LSS LUC7L LY6E LYAR LYRM9 LYSMD2 LYST LZTS2 MACROH2A1 MACROH2A2 MAD2L1 MAFF MAGIX MAGOHB MAML3 MAN1A1 MAN1A2 MAN2A1 MAN2C1 MANEA MANEAL MANSC1 MAP1LC3B MAP2 MAP3K1 MAP3K20 MAP9 MAPK13 MAPK8 MAPKAPK2 MAPRE2 MARK3 MARVELD1 MASTL MATR3 MBD6 MBNL3 MBOAT2 MCCC2 MCM10 MCM2 MCM3 MCM4 MCM5 MCM6 MCM7 MCM8 MCM9 MCPH1 MCRIP1 MCRIP2 MCTP2 MDC1 MDM2 MECOM MED13 MED13L MED30 MEGF9 MEIS1 MELK MERTK MESP1 METAP1D METTL21A METTL4 METTL8 MEX3A MGAT4A MGLL MGME1 MGST2 MICA MICALL2 MICU3 MIDEAS MIEF1 MIGA1 MIPEP MIPOL1 MIS18A MISO1 MKI67 MKLN1 MKNK1 MLKL MLLT10 MLLT3 MMAB MMACHC MME MND1 MNS1 MNX1 MOB1B MOCOS MOCS2 MPZL2 MR1 MRPL12 MRPL23 MRPL4 MRPL9 MRPS12 MRPS15 MRPS2 MRTFA MRTO4 MSI2 MSMB MSS51 MST1 MSTO1 MT-ND6 MTA2 MTAP MTARC1 MTFP1 MTFR2 MTHFD1 MTHFD1L MTHFD2 MTM1 MTMR2 MTRF1 MTURN MTUS1 MUC4 MUTYH MVB12A MXD1 MXRA8 MYADM MYB MYBBP1A MYBL2 MYC MYCBP2 MYD88 MYL6 MYLK MYO19 MYO1D MYO5C MYO9A NAALAD2 NAGPA NANOS1 NAP1L1 NAP1L3 NATD1 NAV1 NAV2 NAV3 NBEA NBPF1 NBPF8 NBR1 NCAPG NCAPH NCOA1 NCOA3 NCOA7 NDC1 NDC80 NDE1 NDFIP1 NDFIP2 NDST2 NDUFS1 NDUFS7 NEB NEBL NEIL2 NEIL3 NEK1 NEK2 NEK8 NEMP1 NEO1 NET1 NETO1 NEU1 NEURL1B NF1 NF2 NFAT5 NFATC3 NFIC NFYA NIF3L1 NIP7 NIPAL2 NIPAL3 NIPBL NKAPD1 NLE1 NME1 NME5 NME9 NMT2 NMU NNT NOB1 NOLC1 NOP14 NOP16 NOS1 NOX5 NPHP3 NPL NPM3 NPPC NR1D2 NR4A1 NRBP2 NRP1 NRP2 NRTN NSD2 NSD3 NSMAF NSUN6 NT5DC2 NTHL1 NTNG1 NTRK3 NUDCD1 NUDT1 NUDT5 NUF2 NUMB NUP107 NUP155 NUP210L NUP35 NUP37 NUP58 NUP62 NUP85 NUP88 NUP93 NUPR1 NUSAP1 NXN NXT1 OAF OAS3 OASL OAZ3 OGA OGDH OIP5 OLIG1 OLR1 OPRK1 OPTN OR51E1 ORAI2 ORC1 ORC6 ORM1 OSBPL5 OSBPL6 OSTM1 OTUD7B OTULINL OVOL1 P2RX5 P3H4 PA2G4 PABIR1 PABPC5 PACRGL PACSIN3 PAG1 PAICS PAK1IP1 PALB2 PALMD PALS1 PAM16 PAQR3 PAQR4 PARP10 PARP11 PARP12 PARP2 PARP9 PARPBP PASK PAXIP1 PBK PBLD PCBP2 PCDHB5 PCDHB6 PCGF5 PCGF6 PCLAF PCLO PCMTD1 PCNA PCNX1 PCNX2 PCP4L1 PCSK6 PDCD11 PDE4A PDE4DIP PDE6D PDGFB PDGFRL PDLIM2 PDLIM5 PDSS1 PDZRN3 PEG3 PELI1 PEMT PEX10 PEX13 PF4V1 PFAS PFKFB2 PFKFB3 PFKFB4 PGAP1 PGAP4 PGF PGM2L1 PGM3 PGP PHACTR2 PHB1 PHF19 PHF20 PHF20L1 PHF5A PHLDA2 PIERCE1 PIF1 PIGB PIGC PIGW PIK3AP1 PIK3C2A PIMREG PINK1 PIP4K2A PIWIL1 PJA2 PKD2 PKHD1L1 PKIA PKMYT1 PKN2 PKNOX1 PKNOX2 PLA2G12A PLA2G4A PLA2G4F PLAG1 PLAGL1 PLCB1 PLCE1 PLCG2 PLCL1 PLCXD1 PLEKHA2 PLEKHG1 PLEKHS1 PLIN2 PLK1 PLK4 PLLP PLOD2 PLPP2 PLPPR2 PLS1 PLXNA3 PMCH PMEPA1 PMM2 PMP22 PMS1 PNKD PNLIPRP2 PNMA2 PNPLA2 PNPLA8 PNRC1 POC1A POLA1 POLA2 POLD1 POLD3 POLE POLE2 POLE3 POLQ POLR1H POLR2A POLR3B POLR3D POLR3G POPDC1 POU2AF3 PPA2 PPAN PPARA PPARG PPARGC1B PPHLN1 PPIF PPIL1 PPM1A PPM1E PPM1L PPP1R12B PPP1R13B PPP1R14B PPP1R2 PPP1R3B PPP1R7 PRAF2 PRC1 PRDM2 PRIM1 PRIM2 PRIMPOL PRKAA1 PRKACB PRKAR2B PRKCA PRKCD PRKCH PRKG2 PRKRA PRMT2 PRMT5 PRR11 PRR16 PRR22 PRR5 PRR7 PRSS35 PRUNE2 PSEN1 PSMB2 PSMC3IP PSMD7 PSMG4 PSPH PSRC1 PSTPIP2 PTBP1 PTCH1 PTEN PTGR3 PTPA PTPN13 PTPN21 PTPRB PTPRE PTPRR PXDN PYCR1 QNG1 QRICH2 QRSL1 QSOX1 QTRT1 RAB18 RAB21 RAB27A RAB31 RAB36 RAB37 RAB3IP RAB4B RABEPK RABGAP1 RABGAP1L RABIF RAC3 RACGAP1 RAD18 RAD51 RAD51AP1 RAD51D RAD54B RAD54L RAD9B RAI14 RALGAPA1 RALGPS2 RANBP1 RANBP3L RANGAP1 RANGRF RAP1GAP2 RAP1GDS1 RAP2A RASD1 RASSF1 RASSF5 RASSF8 RBBP4 RBFA RBL1 RBM14 RBM24 RBM34 RBM47 RBM5 RBM6 RBMS1 RBMX RBMXL1 RBP7 RBPMS2 RCAN2 RCBTB2 RCC1 RCC2 RCN1 RDX RECK RECQL4 RER1 RETREG1 RFC3 RFC4 RFC5 RFFL RFLNB RFWD3 RGCC RGS16 RGS3 RHBDL2 RHNO1 RHOBTB3 RHOQ RHOU RIMS1 RIMS2 RIN2 RIOK2 RIOX1 RIPK1 RIPOR2 RLN1 RLN2 RMI2 RNASEH2A RNASEH2C RNF125 RNF128 RNF141 RNF144A RNF146 RNF19A RNF213 RNF40 RNF43 RNF7 RNLS RNPS1 ROBO1 ROM1 ROPN1 ROPN1L ROR1 RORA RORC RPA2 RPAIN RPF2 RPL27A RPP25 RPP30 RPRD1A RPS6KA3 RRAGB RRAGC RRM1 RRM2 RRP1 RRP15 RSRP1 RTKN2 RTL5 RTN1 RTN2 RTN4IP1 RUFY3 RUNDC3A RUNX2 RUVBL1 S100P S1PR2 SAC3D1 SACK1D SALL3 SAMD1 SAMD13 SASS6 SBF1 SBNO2 SC5D SCAF11 SCARB1 SCFD2 SCIN SCMH1 SCNN1A SCNN1G SCPEP1 SDC1 SDC2 SDCCAG8 SDF2L1 SECISBP2L SEMA3G SEMA4A SEMA6A SEMA6D SENP1 SEPTIN9 SERPINE2 SERPINI1 SERTAD1 SEZ6L2 SFTPA2 SFXN4 SGCB SGO1 SGPP1 SGSH SGSM1 SGTB SH2D4A SH3GL2 SH3GL3 SH3GLB1 SH3RF3 SH3YL1 SHCBP1 SHH SHISA3 SHOC2 SHROOM3 SI SIDT1 SIGMAR1 SIKE1 SINHCAF SIRAL1 SIRT1 SIVA1 SIX1 SIX4 SKA1 SKAP2 SKI SKP2 SLAIN2 SLC10A7 SLC11A2 SLC12A2 SLC12A8 SLC16A10 SLC16A14 SLC16A3 SLC18B1 SLC19A1 SLC1A4 SLC1A5 SLC20A1 SLC23A2 SLC25A10 SLC25A12 SLC25A15 SLC25A16 SLC25A19 SLC25A21 SLC25A24 SLC25A27 SLC25A45 SLC25A51 SLC26A6 SLC27A2 SLC27A3 SLC29A1 SLC29A2 SLC2A11 SLC2A12 SLC2A13 SLC2A3 SLC2A4RG SLC35A5 SLC35B4 SLC35E3 SLC35F1 SLC35F2 SLC35G1 SLC39A13 SLC39A8 SLC41A2 SLC44A3 SLC44A4 SLC4A4 SLC60A1 SLC6A11 SLC7A1 SLC7A2 SLC7A3 SLC7A8 SLC9B1 SLCO4A1 SLFNL1 SLITRK3 SMAD4 SMAD6 SMAGP SMARCA2 SMC2 SMC5 SMDT1 SMIM14 SMIM3 SMIM7 SMIM8 SMN1 SMOC2 SMPDL3B SMURF2 SNAPC3 SNRNP40 SNRPN SNW1 SNX10 SNX16 SNX25 SNX5 SOBP SOD2 SOHLH2 SORBS1 SORBS2 SORBS3 SP100 SP110 SP4 SP8 SPAG5 SPAG8 SPAG9 SPATA17 SPATA18 SPC24 SPC25 SPDEF SPHK1 SPIDR SPIN3 SPN SPRED2 SPRN SPRY4 SPSB2 SPSB3 SPTAN1 SPTBN1 SQSTM1 SRGAP3 SRM SRRM5 SRSF4 SRSF5 SRSF8 SSBP2 SSRP1 SSX1 ST3GAL3 ST3GAL4 ST3GAL5 ST6GALNAC1 ST6GALNAC4 STAM2 STAMBPL1 STAP2 STARD13 STAU2 STC1 STC2 STEAP3 STEAP4 STIL STIM2 STING1 STK17A STK3 STK38L STK4 STMN4 STOML2 STON1 STRADA STX19 STX7 STXBP5L SULT2B1 SUSD6 SUV39H1 SUV39H2 SVBP SYBU SYCE2 SYNE2 SYNGR3 SYNJ2BP SYT11 SYT4 SYTL1 SZT2 TAB3 TACC2 TACC3 TACSTD2 TAF4B TAF8 TANC2 TANK TAP2 TAPBPL TARP TATDN3 TAX1BP3 TBC1D1 TBC1D30 TBC1D31 TBC1D7 TBL1XR1 TBX3 TCAIM TCEA3 TCEAL7 TCERG1 TCF19 TCF3 TDP1 TDRD3 TDRD7 TEAD4 TEDC1 TEDC2 TENM1 TERT TESMIN TFDP1 TFG TFPI TFRC TGFBR3 TGIF2 THAP8 THRAP3 THRB THRSP TIFA TIGD7 TIMCC TIMM10 TIMM17A TIMM21 TIMM44 TIMM8A TIMP2 TINF2 TIPARP TIPIN TJP2 TK1 TKT TLCD1 TLCD3A TLCD5 TLE1 TLE2 TLL2 TLN2 TM4SF1 TM7SF3 TMED4 TMEFF2 TMEM106B TMEM107 TMEM109 TMEM121 TMEM127 TMEM138 TMEM150C TMEM158 TMEM178A TMEM231 TMEM45B TMEM47 TMEM50B TMEM52 TMEM63A TMEM65 TMEM67 TMEM68 TMEM74 TMEM79 TMEM88 TMEM91 TMEM97 TMEM98 TMOD2 TMPO TMPRSS2 TMT1A TMTC2 TMTC4 TNFRSF10A TNFRSF18 TNFRSF19 TNFRSF21 TNFRSF8 TNFSF10 TNFSF13 TNFSF15 TNK2 TNS1 TNS3 TOM1 TOMM40L TOMM5 TOP2A TOPBP1 TOR1AIP2 TOR3A TOX3 TP53I3 TP53INP1 TP53INP2 TP63 TPD52L1 TPK1 TPM4 TPPP TPTE TPX2 TRABD TRADD TRAF2 TRAF3IP2 TRDMT1 TRERF1 TRIB1 TRIB3 TRIM13 TRIM14 TRIM16 TRIM2 TRIM23 TRIM36 TRIM4 TRIM47 TRIM48 TRIM68 TRIM7 TRIOBP TRIP13 TRMO TRMT1 TRMT6 TRPC1 TRPM1 TRPM7 TRPM8 TRPV6 TSC22D3 TSEN2 TSGA10 TSPAN1 TSPAN12 TSPAN31 TSPAN4 TSPAN5 TSPO TSPOAP1 TSR1 TTC12 TTC14 TTC27 TTC32 TTC39A TTC7B TTF2 TTK TTLL5 TTLL6 TTR TTYH2 TUBA1A TUBA4A TUBA4B TUBB TUBG1 TUBG2 TUBGCP3 TWSG1 TXNDC15 TXNIP TXNRD2 TYMP TYMS TYRO3 TYSND1 UBA2 UBE2C UBE2H UBE2I UBE2L6 UBE2T UBE2W UBOX5 UBTD2 UBXN10 UCHL5 UCK2 UGDH UGGT2 UGT2B15 UGT2B17 UHRF1 ULK1 UNC80 UNG UQCRC2 USP11 USP15 USP25 USP34 USP45 USP47 USP53 USP9Y UTP25 UVSSA VAMP2 VANGL2 VARS1 VASH2 VEGFB VEZT VHL VIM VMP1 VN1R1 VPS13A VPS13C VPS37A VPS8 VRK1 VSIG10 VWA5A WDFY3 WDHD1 WDR25 WDR26 WDR33 WDR4 WDR47 WDR54 WDR74 WDR76 WDR90 WDR91 WDSUB1 WEE1 WLS WNT10A WNT3 WRNIP1 WSB1 WWC3 WWOX WWTR1 XPR1 XRCC3 XRCC4 XRN1 YDJC YIPF1 YIPF5 YPEL1 YTHDC1 ZBBX ZBED6 ZBTB11 ZBTB20 ZBTB22 ZBTB38 ZC2HC1A ZC3H12A ZC3H6 ZC3HAV1L ZCCHC18 ZDBF2 ZDHHC15 ZDHHC17 ZDHHC21 ZER1 ZFAND6 ZFP14 ZFP2 ZFP36L2 ZFP69B ZFPM1 ZFTRAF1 ZFYVE1 ZFYVE16 ZFYVE21 ZG16B ZGRF1 ZHX2 ZIK1 ZMAT1 ZMIZ2 ZMYM5 ZMYND8 ZNF10 ZNF117 ZNF200 ZNF207 ZNF215 ZNF232 ZNF239 ZNF254 ZNF256 ZNF277 ZNF311 ZNF322 ZNF333 ZNF334 ZNF33A ZNF358 ZNF367 ZNF395 ZNF404 ZNF445 ZNF449 ZNF485 ZNF492 ZNF511 ZNF518A ZNF529 ZNF532 ZNF551 ZNF554 ZNF567 ZNF57 ZNF573 ZNF584 ZNF594 ZNF618 ZNF621 ZNF622 ZNF638 ZNF658 ZNF689 ZNF703 ZNF704 ZNF749 ZNF76 ZNF765 ZNF780A ZNF780B ZNF782 ZNF785 ZNF792 ZNF827 ZNF84 ZNF846 ZNF85 ZNF850 ZNF91 ZPLD1 ZSCAN20 ZSWIM6 ZSWIM8 ZWILCH ZWINT
